Paper: PMC10641254 (part 6 of 6)
Source: Rummagene, which extracts columns of genes from supplementary tables. Genes are given as human symbols even where the study used another organism, and not in the table's order.

Column: mmc3.xlsx-Recon2_Genes-gene_name
Caption: score for 97 metabolic pathways based on the expression of their associated metabolic genes28 (**Table S2**)  Table S2. List of used metabolic genes and pathways, related to STAR Methods
Genes (1685): A4GALT A4GNT AACS AADAC AADAT AANAT AASDHPPT AASS ABAT ABCA1 ABCB11 ABCB4 ABCC1 ABCC11 ABCC2 ABCC3 ABCC4 ABCC5 ABCC8 ABCC9 ABCD1 ABCD2 ABCD3 ABCG5 ABCG8 ABO ACAA1 ACAA2 ACACA ACACB ACAD10 ACAD11 ACAD8 ACAD9 ACADL ACADM ACADS ACADSB ACADVL ACAT1 ACAT2 ACE ACE2 ACHE ACLY ACMSD ACO1 ACO2 ACOT1 ACOT12 ACOT2 ACOT4 ACOT6 ACOT7 ACOT8 ACOX1 ACOX2 ACOX3 ACP1 ACP2 ACP3 ACP5 ACP6 ACSBG1 ACSBG2 ACSL1 ACSL3 ACSL4 ACSL5 ACSL6 ACSM1 ACSS1 ACSS2 ACSS3 ACY1 ACY3 ACYP1 ACYP2 ADA ADCY1 ADCY10 ADCY2 ADCY3 ADCY4 ADCY5 ADCY6 ADCY7 ADCY8 ADCY9 ADH1A ADH1B ADH1C ADH4 ADH5 ADH6 ADH7 ADHFE1 ADK ADO ADSL ADSS1 ADSS2 AFMID AGA AGL AGMAT AGPAT1 AGPAT2 AGPAT3 AGPAT4 AGPAT5 AGPS AGXT AGXT2 AHCY AHCYL1 AHCYL2 AICDA AK1 AK2 AK3 AK4 AK5 AK7 AKR1A1 AKR1B1 AKR1C1 AKR1C4 AKR1D1 AKR7A2 ALAD ALAS1 ALAS2 ALB ALDH18A1 ALDH1A1 ALDH1A2 ALDH1A3 ALDH1B1 ALDH1L1 ALDH1L2 ALDH2 ALDH3A1 ALDH3A2 ALDH3B1 ALDH3B2 ALDH4A1 ALDH5A1 ALDH6A1 ALDH7A1 ALDH9A1 ALDOA ALDOB ALDOC ALG1 ALG10 ALG12 ALG2 ALG3 ALG5 ALG6 ALG8 ALOX12 ALOX12B ALOX15 ALOX15B ALOX5 ALPG ALPI ALPL ALPP AMACR AMD1 AMDHD1 AMDHD2 AMN AMPD1 AMPD2 AMPD3 AMT AMY1A AMY1B AMY1C AMY2A AMY2B ANAPC11 ANPEP AOC1 AOC2 AOC3 AOX1 APOA1 APOB APOC1 APOC2 APOC3 APOE APRT AQP1 AQP2 AQP4 AQP5 AQP8 AQP9 ARG1 ARG2 ARSA ARSB ASAH1 ASL ASMT ASNS ASPA ASPG ASRGL1 ASS1 ATIC ATP10A ATP1A1 ATP1A2 ATP1A3 ATP1A4 ATP1B1 ATP1B2 ATP1B3 ATP1B4 ATP2B1 ATP2B2 ATP2B3 ATP2B4 ATP4A ATP4B ATP6V0A1 ATP6V0A2 ATP6V0A4 ATP6V0B ATP6V0C ATP6V0D1 ATP6V0D2 ATP6V0E1 ATP6V1A ATP6V1B1 ATP6V1B2 ATP6V1C1 ATP6V1C2 ATP6V1D ATP6V1E1 ATP6V1E2 ATP6V1F ATP6V1G1 ATP6V1G2 ATP6V1G3 ATP6V1H ATP8A1 AUH B3GALNT1 B3GALT4 B3GALT5 B3GALT6 B3GAT1 B3GAT2 B3GAT3 B3GNT2 B3GNT3 B3GNT4 B3GNT5 B3GNT6 B3GNT7 B3GNT8 B4GALNT1 B4GALT1 B4GALT2 B4GALT3 B4GALT5 B4GALT6 B4GALT7 BAAT BBOX1 BCAT1 BCAT2 BCKDHA BCKDHB BCO1 BDH1 BHMT BHMT2 BLVRA BLVRB BPGM BPNT1 BSG BTD C1GALT1 CA1 CA12 CA13 CA14 CA2 CA3 CA4 CA5A CA5B CA6 CA7 CA8 CA9 CAD CANT1 CARNS1 CAT CBR1 CBR3 CBS CD36 CD38 CDA CDIPT CDO1 CDS1 CDS2 CEL CEPT1 CERK CERT1 CES2 CH25H CHAT CHDH CHIA CHIT1 CHKA CHKB CHPF CHPF2 CHPT1 CHST1 CHST11 CHST12 CHST13 CHST14 CHST2 CHST3 CHST4 CHST5 CHST6 CHST7 CHSY1 CHSY3 CINP CKB CKM CKMT1A CKMT1B CKMT2 CLC CLTRN CLYBL CMA1 CMAS CMPK1 CMPK2 CNDP1 CNDP2 CNP COASY COMT COMTD1 COQ2 COQ3 COQ6 COQ7 COX4I1 COX4I2 COX5A COX5B COX6A1 COX6A2 COX6B1 COX6B2 COX6C COX7A1 COX7A2 COX7A2L COX7B COX7B2 COX7C COX8A COX8C COXFA4 CP CPA1 CPA2 CPA5 CPA6 CPOX CPS1 CPT1A CPT1B CPT1C CPT2 CRAT CRLS1 CROT CS CSAD CSGALNACT1 CSGALNACT2 CTH CTPS1 CTPS2 CTSA CUBN CYB5D1 CYB5R1 CYB5R2 CYB5R3 CYBRD1 CYC1 CYP11A1 CYP11B1 CYP11B2 CYP17A1 CYP19A1 CYP1A1 CYP1A2 CYP1B1 CYP21A2 CYP24A1 CYP26A1 CYP26B1 CYP27A1 CYP27B1 CYP2A13 CYP2A6 CYP2A7 CYP2B6 CYP2C18 CYP2C19 CYP2C8 CYP2C9 CYP2D6 CYP2E1 CYP2F1 CYP2J2 CYP2S1 CYP39A1 CYP3A4 CYP3A43 CYP3A5 CYP3A7 CYP46A1 CYP4A11 CYP4B1 CYP4F11 CYP4F12 CYP4F2 CYP4F22 CYP4F3 CYP4F8 CYP4X1 CYP4Z1 CYP51A1 CYP7A1 CYP7B1 CYP8B1 DAD1 DAO DBH DBI DBT DCK DCT DCTD DCTPP1 DCXR DDC DDO DDOST DECR1 DECR2 DEGS1 DEGS2 DERA DGAT1 DGAT2 DGKA DGKB DGKD DGKE DGKG DGKH DGKI DGKQ DGKZ DGUOK DHCR24 DHCR7 DHFR DHODH DHRS4 DLAT DLD DLST DMGDH DNMT1 DNMT3A DNMT3B DOLPP1 DOT1L DPAGT1 DPEP1 DPM1 DPM2 DPM3 DPYD DPYS DPYSL2 DPYSL3 DTYMK DUOX1 DUOX2 DUT EBP ECH1 ECHDC2 ECHS1 ECI1 ECI2 EHHADH EHMT1 EHMT2 ELOVL1 ELOVL2 ELOVL4 ELOVL5 ELOVL6 ENGASE ENO1 ENO2 ENO3 ENPP1 ENPP2 ENPP3 ENPP7 ENTPD1 ENTPD2 ENTPD3 ENTPD4 ENTPD5 ENTPD6 ENTPD8 EPHX1 EPHX2 EPX ESD ETFA ETFB ETFDH ETNK1 ETNK2 ETNPPL EXT1 EXT2 EXTL1 EXTL2 EXTL3 F2 FABP1 FADS1 FADS2 FAH FASN FBP1 FBP2 FCSK FDFT1 FDPS FECH FGA FH FLAD1 FLVCR1 FMO1 FMO2 FMO3 FMO4 FMO5 FOLR1 FOLR2 FOLR3 FPGS FPGT FTCD FTH1 FTL FTMT FUCA1 FUCA2 FUT1 FUT3 FUT8 FUT9 G6PC1 G6PC2 G6PC3 G6PD GAA GAD1 GAD2 GAL3ST1 GALC GALE GALK1 GALK2 GALNS GALNT1 GALNT10 GALNT11 GALNT12 GALNT13 GALNT14 GALNT15 GALNT2 GALNT3 GALNT4 GALNT5 GALNT6 GALNT7 GALNT8 GALNT9 GALT GAMT GANC GAPDH GAPDHS GART GATM GBA1 GBA3 GBE1 GBGT1 GC GCAT GCDH GCH1 GCK GCLC GCLM GCNT1 GCNT2 GCNT3 GCNT4 GCSH GDA GFPT1 GFPT2 GFUS GGCT GGH GGPS1 GGT1 GGT5 GGT6 GGT7 GGTLC1 GGTLC2 GK GK2 GLA GLB1 GLCE GLDC GLO1 GLRX GLRX2 GLS GLS2 GLUD1 GLUD2 GLUL GLYAT GLYCTK GMDS GMPPA GMPPB GMPR GMPR2 GMPS GNE GNMT GNPAT GNPDA1 GNPDA2 GNPNAT1 GNS GOT1 GOT2 GPAA1 GPAM GPAT2 GPAT4 GPD1 GPD2 GPI GPT GPT2 GPX1 GPX2 GPX3 GPX4 GPX5 GPX6 GPX7 GRHPR GSR GSS GSTK1 GSTM1 GSTZ1 GUCA1A GUCY1A1 GUCY1A2 GUCY1B1 GUCY2C GUCY2D GUCY2F GUK1 GUSB GYG1 GYG2 GYS1 GYS2 H6PD HAAO HACL1 HADH HADHA HADHB HAGH HAGHL HAL HAO1 HAO2 HAS1 HAS2 HAS3 HCST HDC HEPH HEXA HEXB HGD HIBADH HIBCH HIRIP3 HK1 HK2 HK3 HKDC1 HLCS HMBS HMGCL HMGCLL1 HMGCR HMGCS1 HMGCS2 HMOX1 HMOX2 HNMT HPD HPGDS HPRT1 HS2ST1 HS3ST1 HS3ST2 HS3ST3A1 HS3ST3B1 HS3ST4 HS3ST5 HS3ST6 HS6ST1 HS6ST2 HS6ST3 HSD11B1 HSD11B2 HSD17B1 HSD17B10 HSD17B2 HSD17B3 HSD17B4 HSD17B7 HSD17B8 HSD3B1 HSD3B2 HSD3B7 HYAL3 IDH1 IDH2 IDH3A IDH3B IDH3G IDI1 IDI2 IDO1 IDO2 IDS IDUA IMPA1 IMPA2 IMPDH1 IMPDH2 INMT INPP1 INPP4A INPP4B INPP5A INPP5B INPP5D INPP5E INPP5J INPPL1 IP6K1 IP6K2 IP6K3 IPMK IREB2 ISYNA1 ITPA ITPKA ITPKB ITPKC IVD KCNJ11 KCNJ8 KDSR KHK KL KMO KMT2C KMT5A KYAT1 KYAT3 KYNU LALBA LAP3 LCAT LCT LDHA LDHAL6A LDHAL6B LDHB LDHC LDHD LGALS13 LGSN LHPP LIPA LIPC LIPF LIPG LOC102724197 LOXL2 LPL LPO LRAT LRP1 LRP2 LSS LTA4H LTC4S LYZL1 MAN1A1 MAN1A2 MAN1B1 MAN1C1 MAN2A1 MAN2A2 MAN2B1 MAN2C1 MANBA MANSC1 MAOA MAOB MAT1A MAT2A MAT2B MBOAT2 MCAT MCCC1 MCCC2 MCEE MDH1 MDH1B MDH2 ME1 ME2 ME3 MECR MGAM MGAT1 MGAT2 MGAT3 MGAT4A MGAT4B MGAT5 MGLL MGST1 MGST2 MGST3 MIA3 MIOX MIP MLYCD MMAA MMUT MOGAT1 MOGAT2 MOGS MOXD1 MPI MPO MPST MSMO1 MTAP MTHFD1 MTHFD1L MTHFD2 MTHFD2L MTHFR MTHFS MTMR1 MTMR2 MTMR3 MTR MVD MVK NAA10 NADK NADSYN1 NAGA NAGK NAGLU NAGS NAMPT NANP NANS NAPRT NDST1 NDST2 NDST3 NDST4 NDUFA1 NDUFA10 NDUFA11 NDUFA12 NDUFA13 NDUFA2 NDUFA3 NDUFA5 NDUFA6 NDUFA7 NDUFA8 NDUFA9 NDUFAB1 NDUFB1 NDUFB10 NDUFB11 NDUFB2 NDUFB3 NDUFB4 NDUFB5 NDUFB6 NDUFB7 NDUFB8 NDUFB9 NDUFC1 NDUFC2 NDUFS1 NDUFS2 NDUFS3 NDUFS4 NDUFS5 NDUFS6 NDUFS7 NDUFS8 NDUFV1 NDUFV2 NDUFV3 NEU1 NEU2 NEU4 NIT2 NLN NME1 NME2 NME3 NME4 NME6 NME7 NMNAT1 NMNAT2 NMNAT3 NMRK1 NNMT NNT NOS1 NOS2 NOS3 NPC1L1 NPR1 NPR2 NSDHL NT5C NT5C1A NT5C1B NT5C1B-RDH14 NT5C2 NT5C3A NT5E NT5M NUDT12 NUDT2 NUDT5 NUDT9 OAT OCRL ODC1 OGA OGDH OLAH OPLAH OTC OXCT1 OXCT2 OXSM P4HA1 P4HA2 P4HB PAFAH1B1 PAFAH1B2 PAFAH1B3 PAFAH2 PAH PAICS PANK1 PANK2 PANK3 PANK4 PAOX PAPSS1 PAPSS2 PC PCBD1 PCBD2 PCCA PCCB PCK1 PCK2 PCYT1A PCYT1B PCYT2 PDE10A PDE11A PDE1A PDE1B PDE1C PDE2A PDE3A PDE3B PDE4A PDE4B PDE4C PDE4D PDE5A PDE6A PDE6B PDE6C PDE6D PDE6G PDE6H PDE7A PDE7B PDE8A PDE8B PDE9A PDHA1 PDHA2 PDHB PDHX PDXK PDXP PECR PEMT PEPD PFAS PFKFB1 PFKFB2 PFKFB3 PFKFB4 PFKL PFKM PFKP PGAM1 PGAM2 PGAP1 PGD PGGHG PGK1 PGK2 PGLS PGM1 PGM2 PGM3 PGP PGS1 PHEX PHGDH PHOSPHO1 PHYH PI4K2A PI4KA PI4KB PIGA PIGB PIGC PIGF PIGG PIGH PIGK PIGL PIGM PIGN PIGO PIGP PIGQ PIGS PIGT PIGU PIGV PIGW PIGX PIGZ PIK3C2A PIK3C2B PIK3C2G PIK3C3 PIK3CA PIK3CB PIK3CD PIK3CG PIK3R1 PIK3R2 PIK3R3 PIK3R5 PIKFYVE PIP4K2A PIP4K2B PIP4K2C PIP5K1A PIP5K1B PIP5K1C PIPOX PISD PKLR PKM PLA2G10 PLA2G12A PLA2G1B PLA2G2A PLA2G2D PLA2G2E PLA2G2F PLA2G3 PLA2G4A PLA2G4B PLA2G4E PLA2G5 PLA2G6 PLA2G7 PLCB1 PLCB2 PLCB3 PLCB4 PLCD1 PLCD3 PLCD4 PLCE1 PLCG1 PLCG2 PLCH1 PLCH2 PLCL1 PLCXD2 PLCZ1 PLD1 PLD2 PLG PLOD1 PLOD2 PLOD3 PLPBP PLPP1 PLPP2 PLPP3 PMM1 PMM2 PMVK PNLIP PNLIPRP1 PNLIPRP2 PNMT PNP PNPLA3 PNPLA4 PNPO POMP PPA1 PPA2 PPAT PPCDC PPCS PPOX PPT1 PPT2 PRDX1 PRDX2 PRDX3 PRDX6 PRODH PRODH2 PRPS1 PRPS1L1 PRPS2 PSAT1 PSPH PTDSS1 PTDSS2 PTEN PTGDS PTGES PTGES2 PTGES3 PTGIS PTGR3 PTGS1 PTGS2 PTPMT1 PTS PYCR1 PYCR2 PYCR3 PYGB PYGL PYGM QDPR QPRT QTGAL RBKS RBP1 RBP2 RBP4 RDH10 RDH11 RDH12 RDH13 RDH14 RDH16 RDH5 RDH8 RENBP RFK RFT1 RHAG RHBG RPE RPIA RPL14 RPN1 RPN2 RRM1 RRM2 RRM2B RWDD2A SARDH SAT1 SAT2 SC5D SCARB1 SCD SCD5 SCLY SCP2 SDHA SDHB SDHC SDHD SDR16C5 SDS SDSL SEC11A SEC11C SELENOI SEPHS1 SEPHS2 SERPINA1 SERPINA3 SETD7 SETDB1 SETDB2 SGMS1 SGPL1 SGPP1 SGPP2 SGSH SHMT1 SHMT2 SI SLC10A1 SLC10A2 SLC11A1 SLC11A2 SLC12A1 SLC12A2 SLC12A3 SLC12A4 SLC12A5 SLC12A6 SLC12A7 SLC13A1 SLC13A2 SLC13A3 SLC13A4 SLC13A5 SLC14A1 SLC14A2 SLC15A1 SLC15A2 SLC15A3 SLC15A4 SLC16A1 SLC16A10 SLC16A2 SLC16A3 SLC16A7 SLC16A8 SLC17A1 SLC17A2 SLC17A3 SLC17A4 SLC17A5 SLC17A6 SLC17A7 SLC17A8 SLC18A1 SLC18A2 SLC18A3 SLC19A1 SLC19A2 SLC19A3 SLC1A1 SLC1A2 SLC1A3 SLC1A4 SLC1A5 SLC1A6 SLC1A7 SLC20A1 SLC20A2 SLC22A1 SLC22A10 SLC22A13 SLC22A2 SLC22A3 SLC22A4 SLC22A5 SLC22A7 SLC23A1 SLC23A2 SLC24A1 SLC24A2 SLC24A3 SLC24A4 SLC25A1 SLC25A10 SLC25A11 SLC25A12 SLC25A13 SLC25A14 SLC25A15 SLC25A16 SLC25A17 SLC25A18 SLC25A19 SLC25A2 SLC25A20 SLC25A21 SLC25A22 SLC25A26 SLC25A27 SLC25A3 SLC25A4 SLC25A5 SLC25A6 SLC26A1 SLC26A11 SLC26A2 SLC26A3 SLC26A4 SLC26A6 SLC26A7 SLC26A8 SLC26A9 SLC27A1 SLC27A2 SLC27A3 SLC27A4 SLC27A5 SLC27A6 SLC28A1 SLC28A2 SLC28A3 SLC29A1 SLC29A2 SLC29A3 SLC2A1 SLC2A10 SLC2A11 SLC2A12 SLC2A13 SLC2A14 SLC2A2 SLC2A3 SLC2A4 SLC2A5 SLC2A6 SLC2A7 SLC2A8 SLC2A9 SLC30A1 SLC32A1 SLC33A1 SLC34A1 SLC34A2 SLC34A3 SLC35A1 SLC35A2 SLC35A3 SLC35B2 SLC35B4 SLC35C1 SLC35D1 SLC35D2 SLC36A1 SLC36A2 SLC36A4 SLC37A1 SLC37A4 SLC38A1 SLC38A2 SLC38A3 SLC38A4 SLC38A5 SLC3A1 SLC3A2 SLC40A1 SLC43A1 SLC43A2 SLC46A1 SLC4A1 SLC4A10 SLC4A2 SLC4A3 SLC4A4 SLC4A5 SLC4A7 SLC4A8 SLC4A9 SLC52A1 SLC52A2 SLC52A3 SLC5A1 SLC5A10 SLC5A11 SLC5A12 SLC5A2 SLC5A3 SLC5A5 SLC5A6 SLC5A7 SLC5A8 SLC5A9 SLC6A1 SLC6A11 SLC6A12 SLC6A13 SLC6A14 SLC6A19 SLC6A2 SLC6A20 SLC6A3 SLC6A4 SLC6A5 SLC6A6 SLC6A7 SLC6A8 SLC6A9 SLC7A1 SLC7A10 SLC7A11 SLC7A2 SLC7A3 SLC7A5 SLC7A6 SLC7A7 SLC7A8 SLC7A9 SLC8A1 SLC8A2 SLC8A3 SLC9A1 SLC9A2 SLC9A3 SLC9A4 SLC9A5 SLC9A7 SLC9A8 SLCO1A2 SLCO1B1 SLCO1B3 SLCO1C1 SLCO2A1 SLCO2B1 SLCO3A1 SLCO4A1 SMPD1 SMPD2 SMPD3 SMPD4 SMS SOAT1 SOAT2 SOD1 SOD2 SOD3 SORD SPCS1 SPCS2 SPCS3 SPHK1 SPHK2 SPR SPTLC1 SPTLC2 SPTLC3 SQLE SRD5A1 SRD5A2 SRM ST3GAL1 ST3GAL2 ST3GAL3 ST3GAL4 ST3GAL5 ST3GAL6 ST6GAL1 ST6GALNAC1 ST6GALNAC2 ST6GALNAC3 ST6GALNAC5 ST6GALNAC6 ST8SIA1 ST8SIA5 STARD3 STRA6 STS SUCLA2 SUCLG1 SUCLG2 SULT1A1 SULT1A2 SULT1A3 SULT1E1 SULT2A1 SULT2B1 SULT4A1 SUOX SUV39H1 SUV39H2 SYNJ1 SYNJ2 TALDO1 TAT TBXAS1 TCIRG1 TDO2 TFRC TGDS TH THNSL1 THTPA TK1 TK2 TKT TKTL1 TKTL2 TM7SF2 TMEM91 TMLHE TNNI3K TPH1 TPH2 TPI1 TPK1 TPO TPP1 TPSAB1 TPSB2 TPSD1 TPTE2 TRDMT1 TREH TRHDE TST TUSC3 TXN TXN2 TXNRD1 TXNRD2 TXNRD3 TYMP TYMS TYR TYRP1 UAP1 UAP1L1 UCK1 UCK2 UCKL1 UCP1 UCP2 UCP3 UEVLD UGCG UGDH UGP2 UGT1A1 UGT1A10 UGT1A3 UGT1A4 UGT1A5 UGT1A6 UGT1A7 UGT1A8 UGT1A9 UGT2B10 UGT2B11 UGT2B15 UGT2B17 UGT2B28 UGT2B4 UGT2B7 UGT8 UMPS UPB1 UPP1 UPP2 UQCR10 UQCR11 UQCRB UQCRC1 UQCRC2 UQCRFS1 UQCRH UQCRQ UROC1 UROD UROS UST UXS1 VNN1 VNN2 XDH XYLB XYLT1 XYLT2

Column: mmc3.xlsx-Glycolysis-ensembl_ID; mmc3.xlsx-Glycolysis-gene_name
Caption: score for 97 metabolic pathways based on the expression of their associated metabolic genes28 (**Table S2**)  Table S2. List of used metabolic genes and pathways, related to STAR Methods
Genes (20): ALDOA ALDOC ENO1 ENO2 ENO3 GAPDH GPI HK1 HK2 HK3 LDHA LDHB PFKL PFKM PFKP PGK1 PGM1 PGM2 PKM TPI1
